Paper: PMC9576944
Gene lists read by software from the paper's tables and supplementary files (Rummagene). Names were converted to human gene symbols, whatever the organism studied; row order is not kept.

Column: DataSheet_1.docx-0-Genes
Caption: into distinct groups based on 95 prognostic genes obtained by univariate Cox analysis ( **Table S1**)  Click here for additional data file
Genes (95): AADAT, ACOT1, ACOT11, ACOT4, ACOT7, ACOX1, ACOX2, ACOXL, ACSBG1, ACSF2, ACSL1, ACSM3, ADIPOR2, ALDH1A1, ALDH2, ALDH3A2, ALOX15B, ALOX5, AMACR, AOC3, BLVRA, BMPR1B, CA2, CA4, CBR3, CD36, CIDEA, CPT2, CYP1B1, CYP2J2, CYP2U1, CYP4B1, CYP4F2, CYP4F3, DBI, DECR1, DHCR24, DPEP2, ECH1, ENO3, FAAH2, FABP2, FADS1, FADS2, FMO1, G0S2, GGT5, GPD1, GPD2, GPX2, HACD4, HACL1, HADH, HPGDS, HSD17B10, HSD17B11, HSD17B4, HSD17B7, HSD17B8, IDH1, IL4I1, INMT, LDHA, LGALS1, LTA4H, MAOA, MCAT, MECR, MIF, NDUFAB1, ODC1, OLAH, PDHB, PECR, PON1, PON3, PRXL2B, PTGDS, PTGS1, PTGS2, PTPRG, PTS, REEP6, SCD, SCP2, SLC25A1, SLC25A20, SLC27A2, SLC27A3, TECR, THEM5, THRSP, UGDH, VNN1, YWHAH
